Paper: PMC4419418 (part 1 of 3)
Gene lists read by software from the paper's tables and supplementary files (Rummagene). Names were converted to human gene symbols, whatever the organism studied; row order is not kept.

Column: 13104_2015_1136_MOESM3_ESM.xls-direct_Reg_up_in_WT-entities-Name
Genes (264): CA3 RC3H1 ULK2 ACE2 TRAPPC1 CYB5B FUS OSBPL10 ZP4 IFNAR2 SPHK1 SPATA7 SYDE2 GNA11 AIMP1 PHKA2 ITIH4 TMEFF2 RPS5 IGFALS TTC12 COPA CSGALNACT1 HLA-DQB1 DPP10 MSX1 PC DNAH5 MS4A10 N4BP3 DNAJC24 COX8A BTN1A1 CD96 AKTIP TNKS2 TPBG POLR1B PABPC4 FAP GAK H2BC14 PON3 DNAJC7 SLC7A3 CLGN FUT6 EREG AMBN NPHP3 PYGL MGAT2 DNAJC2 CHN1 DHX37 HAAO AKAP3 CD55 MRS2 SLC44A4 LRRC3 RGS19 MOB1B PRDM10 SLC25A5 ADGRB1 JUN GJB4 MTO1 ETF1 DYSF ATR MIPOL1 PDCL3 HERC5 FOXP2 GTSF1 ITGAX ATP6AP2 MAPK7 ZSCAN16 NARS1 OCA2 IER2 GNB1L ARHGEF7 CEP135 TMX4 TSPAN17 YPEL3 ARFGEF1 TTR MGLL RAB3GAP1 MEA1 CLC SESN3 CNOT6 SLC30A3 SPAG1 PANK2 TTC14 GKN1 RAI2 LYPD1 CST6 POLD3 LIPF PRPF4 LSM3 DCUN1D2 GSS ADGRE3 RNF217 C17orf75 RRM1 LAMA4 SC5D CLEC1A ATG12 ANKRD28 PYGB MCM3AP PRKD2 ZNF317 UGGT2 ZC3HC1 SOAT1 LY9 ZNF214 SHANK3 AHNAK2 PPFIBP1 G6PD FBXL12 LPIN1 NCS1 F3 MAP3K12 EPB41L1 MBNL1 GMFG CTLA4 ADAM20 DNALI1 DDO PAH BICD1 ORC2 FABP4 TAB2 KCNB2 TMBIM4 AMN YLPM1 GALNT6 SMTN NACA MPL HAX1 KIF22 CSNK1D POLR1E CDKN1A MSMO1 MBD6 SLC25A19 SGPL1 RNF146 MIER1 RTN2 CBR1 RPA3 SNRNP27 POMT1 MKKS H4C16 MAD2L1 PDE6C ATF6B MAFB RPN2 AOAH F12 TPSAB1 TRPV2 SUZ12 SAP18 MORC3 SEH1L NRCAM RPS24 IWS1 FSD1L SERPINB10 CFL1 SEC61G SLC6A3 TINAGL1 TMEM245 UTY RHOA STXBP2 RBSN ZXDB ANKRD13A TUBB IFIH1 CHST8 CAMKK2 SMARCE1 S100G MARCO CSMD1 CD14 KBTBD3 ENTPD4 TSEN15 CNIH1 GNA14 SUCLG1 RPL22L1 MTHFD2 PI3 GPR183 CYSLTR1 GPR171 FIS1 PCNT FBXL14 NIT1 CCT8 RAVER2 SPINK2 MAPK8 SYN3 RAD18 LTO1 MTA1 SERPINI1 VPS45 SCML2 KIF13B HDAC4 ARX CABIN1 ZC3H12D NRXN3 GBP2 GAL3ST2 NEK3 GNG5 ZNF706 ACAP1 SYNGR3 PHC1 PDE7A SLC6A8 NOTCH2 RSL24D1 RYR1 DLD TNFRSF13C DUSP5

Column: 13104_2015_1136_MOESM3_ESM.xls-direct_Reg_up_in_WT-entities-Alias
Genes (194): DPP10 SMARCE1 RYR1 CNIH1 PDE6C SLC7A3 MBNL1 ZC3H12D CBR1 POLD3 PAH MARCO PRDM10 SPINK2 MYADM ARFGEF1 GAL3ST2 TRPV2 PKD2 IFNAR2 UTY LY9 GALNT6 ENTPD4 RPN2 IFT81 CSGALNACT1 TF AKTIP NCS1 IFIH1 MYH6 ERF TMBIM4 ITGAX AMBN NACA GKN1 FABP4 COX8A ADI1 ATG12 CLC TNKS2 ARG1 H4C16 CYB5B ZNHIT2 MCM3AP TTC12 ZNF706 SUCLG1 AIMP1 MRS2 GNB1L N4BP3 MPL H2BC14 ZNF214 SEH1L UGGT2 ZC3HC1 DYSF TTR ANKRD13A LRRC3 GEMIN2 MAPK7 TNFRSF13C RHOA COPA JUN CA3 ARHGEF7 ORC2 ATP6AP2 POLR1E DHX37 TPSAB1 PHKA2 MIER1 KCNB2 SGPL1 RAD18 SERPINI1 TSPAN17 KBTBD3 PCNT LTO1 RNF217 HSPA4L FAP OSBPL10 PHC1 BICD1 CAMKK2 FUT6 SERPINB10 TUBB CABIN1 LAMA3 SHANK3 HAX1 MS4A10 HERC5 FBXL12 DCUN1D2 TMEM245 RC3H1 AFDN MSX1 RPA3 POLR1B AHNAK2 POMT1 CFL1 TSEN15 SLC25A19 SLITRK1 ZSCAN16 OCA2 MORC3 RGS19 CFHR5 ST6GALNAC3 SLC44A4 G6PD SLC30A3 DNAJC2 MTO1 ZP4 SPAG1 ANKRD28 MICALL2 SNRNP27 NEK3 DUSP5 C17orf75 DYNC2H1 GSS LSM3 TRAPPC1 FIS1 KIF13B LYPD1 ACE2 STXBP2 PI3 CSNK1D CD96 MGAT2 IER2 TRIM27 ZXDB DDO GNA11 PC HAAO BTN1A1 CABP1 NOTCH2 GPR171 FBXL14 SESN3 MOB1B FUS ZC3HAV1 VPS53 ACAP1 MSMO1 MEA1 SUZ12 TTC14 MAPK8 NARS1 DNAJC7 CCR4 CLGN SPHK1 GMFG ITIH4 PDCL3 CLEC1A ULK2 AMN MAFB MTHFD2 TAB2 AKAP3 CCT8 FOXP2 HDAC4 SLC6A3 SAMD9

Column: 13104_2015_1136_MOESM3_ESM.xls-CommReg_up_in_WT-Entities-Name
Genes (931): EFNB1 SLC6A8 HDAC1 GNA11 HSPA8 ENTPD4 DUSP16 FOSL1 CSNK1D POLD3 FN1 PLAU MAP3K9 CBR1 GCG EEF1A2 CLC HSD11B1 CSF1 SHANK3 ETS2 PHC1 APOA1 CABIN1 SLC25A5 XDH MAP3K5 MAGED1 EPB41L1 CYCS GNAQ IWS1 BAX HIF1A ARNT CD14 TMEFF2 TNFRSF14 HMOX1 TERF2IP MOB1B SUCLG1 HSP90AA1 CD22 CAMP ZC3HC1 PPP1R1A MSMO1 YWHAG FAP GNAO1 TOP2B TRERF1 TNFSF10 ZAP70 IL1B IL6R COX8A MPL SC5D MAPK12 ZNF148 PTH1R RUNX1 LY96 STMN1 MAP3K8 RBSN MAPKAPK3 PLG NTRK1 CA3 MAPK11 WNT4 FOXG1 BTK ATM IAPP P2RX7 KIF22 PPIA AIMP1 PABPC4 SHC1 ATG12 RPE65 MTOR NFATC2 ARRB1 H2BC14 DNAJC24 FSD1L MAPK8IP1 SNCA PSMF1 IFNG KCNB2 ARRB2 SNAP25 SYNGR3 FABP3 ITGAX TMBIM4 LEP INS EPO SERPINC1 TIMP1 LPIN1 JAK2 GNA12 MCM3AP OSBPL10 MAP3K20 NPHP3 SERPINE1 TRPV2 PGGT1B FOSB GFER NFKBID APEH PTAFR PGF PLD1 PURA PRKN RARB MAPK10 ADGRE3 IGF1R PYGL RSU1 CEP135 PRL CXCR4 RHOH SMARCA4 NARS1 HLA-DQB1 CDK11B PCLAF CAMKK2 PLD2 RUNX1T1 NRK HES1 MS4A10 HPR PTGS2 ITGB1 IL1R1 RPS6KA3 PF4 SESN3 PAK2 TFF2 TTC14 CASP3 DYSF TNFRSF1B MAP3K10 EP300 UTY PIK3CG NGF LGALS3 HIPK2 CSMD1 ACE GNB5 BMP2 CCR5 DLD ANGPT1 LRRC3 YLPM1 FHL2 MSTN TNFRSF4 PPP3CA DIRAS3 REL CTSC HNF1A IL5 REN CD83 CDK2 MITF ELANE NOD2 EGF TSPAN17 MTHFD2 F12 CRH UGGT2 SCML2 DIAPH2 PIAS2 HMGB1 PTK2 F2R FPR2 GH1 ZXDB CREB1 MAGI3 PSEN1 SLC30A3 PRKCE TAOK2 MAPKAP1 RHOC MAFB SRC KIR2DS2 FBXL14 FIS1 AKTIP RNF217 LPA TRAF2 ADGRB1 C17orf75 AKT1 CD44 MAPKAPK2 PTK2B SRF RAI2 ECT2 MAP3K2 BMP4 KLF4 NGFR SLC25A19 FABP4 LTO1 MAP3K1 TFPI CSF2 HERPUD1 HSPA1A CEACAM1 GMFG SLC9A1 UBE2I IL15 FCGR1A MIER1 GNRH1 DAB2 CCT8 NIT1 PLEC ACAP1 TNFRSF13B POMT1 PPFIBP1 LIPF MAP2K2 MAP3K13 VEGFA GSTA1 GATA4 WNT3A PDCD4 SMARCB1 PRRT2 PRKCZ GRM1 RETNLB SPAG1 LYPD1 VDR TNFRSF13C NPHS1 CCKAR SOS1 TRAF6 IL17F EIF2AK3 MUC5AC MAP3K14 KIT IL10 MAPK9 NCK1 ALOX15 PCNT GAL3ST2 RAF1 RTN4 TERT BANF1 AVP MDM2 RTN2 GJA1 TRAF3IP2 ATF3 FAM3A EGR2 SYDE2 RASSF1 SUZ12 IRAK4 MBD6 DNASE1 PLCG1 IRAK1 FUS CD40LG AKT2 DNAJC2 FGF19 CAMK1 CDKN2A SET GSR TPSAB1 CHEK2 ERBB2 GKN1 HRAS KMT2A RPS6KA2 GPR171 UCP1 CRK IL24 ZNF214 DMPK VPS45 CST6 HDAC3 TP53 SOAT1 RELB DOCK3 SMAD2 MIF ELF4 MBIP S100G SGK1 SMC2 ALB NCOR2 MAP2K5 PRKCH LRP2 LRP1 NF1 PRDX2 DRD2 CDC25C ZNF706 MDC1 CTNND1 E2F1 CLGN EPHA4 IL2 IFNB1 PON3 ABCB1 GSTP1 NTRK3 MAP3K3 TNFRSF18 IL2RA CCKBR BCL2 CD40 IGFBP3 LCK HBP1 FGF1 CREBBP SDC4 C2 CCL4 AR NTF3 MRS2 LSM3 NOS2 PCDH8 JAK3 RB1 KBTBD3 DIAPH1 VCAM1 MAP3K11 PRKD2 PNOC SERPINB3 WNT7A HNF1B MMP14 MCF2L MECOM F11 CCR7 DDO ATR PAH BRCA1 NR3C1 RARA PRKCA YPEL3 ANKRD28 CYBA MAP3K12 IL3 MAP2K1 FUT1 ZNF317 SOCS2 F7 RET CDK5 CXCL12 NFE2L2 GSS NEDD9 SERPINA1 PPARG ERN1 MSX2 MMP9 RAP1A SPINK2 TSEN15 IFNAR2 ITGB2 BCL2L1 RELA CCNA2 SPP1 DAXX MAP2K7 SP1 CHST8 OPRD1 YWHAH CCK HNF4A PARP1 CTLA4 MYH1 CD34 CDKN1A F2RL1 SLC6A3 SGPL1 GCLC TRADD NPPC STK11 TRA NFKBIA MKKS BCR TLR2 PDPK1 ANKRD13A CNTF ARHGAP35 PPP5C IL22 GATA1 EGFR SFTPD H2AX COPS5 JAG2 MIPOL1 AMN HHAT CNTN2 ZSCAN16 FOXO1 IL13 DUSP5 CD8A RPSA TUBB PPARD ATP8A2 SEC61G ULK2 PDX1 DUSP3 PTHLH ARHGEF25 DUSP6 N4BP3 THPO MAP2K4 TLR6 GBP2 BICD1 KDR NCS1 MAPK13 RAD18 CAT PLAUR STAT1 ITIH4 DNAH5 SYN3 DUSP4 KNG1 MSN MEF2D ATF1 ODC1 IL7 APOE PTH S1PR2 RUNX2 HIPK1 SAP18 NRCAM AGT CASR RIPK1 NOTCH1 PDIA3 NRG1 HAAO RRM1 TOPBP1 HDAC9 TTR FAS SEH1L TRAPPC1 LYN CDK6 LAMA4 TMEM245 RC3H1 AGER NRXN3 CNIH1 SHH MPO FGFR1 PI3 BTN1A1 DTX1 PDE7A STXBP2 INHBA GNA15 DST GADD45A MGLL GAPDH AMBN SMAD4 SELE CD55 F3 NEK2 PRDM10 CD80 RPN2 CCN1 TMX4 SMPD3 AHR MAPK14 CDX2 IL4R NOTCH2 PRPF4 CD28 IFIH1 NACA MAPK8 FGFR2 ETF1 CCL22 RSL24D1 MEA1 RGS19 KLF5 SFTPA1 TNFRSF1A ITGA2B YWHAZ CAMK4 TIAM1 GTSF1 ADCYAP1 ICAM1 SLC44A4 RXRA CDKN1C MEN1 NR4A2 NOS1 HIPK3 VAV1 CYB5B CTSG GPI NET1 ORC2 FGF2 S1PR3 TEK ESR1 CBL AHNAK2 CSGALNACT1 KLHL2 GAB1 WNT1 FOSL2 CASP2 DNAJC7 SNRNP27 H4C16 NOX4 TPBG CAPN1 RNF146 HBEGF LRP5 PLA2G1B TMSB4X LIF PHKA2 CCND1 SPHK1 CD86 IRF3 SLC25A37 FYN RPL22L1 CSK MARCO SAC3D1 KAT2B PTPN11 TLR3 GDNF IL6 TLR4 PTPN6 ACE2 CDK9 ARHGEF7 BCKDHA CXCL8 THBS1 TPSG1 NCOR1 HYCC1 PRKCD RYR1 MAP2K3 MSX1 MEF2C ROCK2 SMTN FLII DCUN1D2 MAP2K6 NR0B1 ITGAM MAPK8IP2 LY9 POLR1E PDGFRB ARF1 EREG OCA2 CLEC1A MTA1 EGR1 SERPINB10 FOS PRKD1 HTR1A JUND PXN SPRR1A TNFSF11 G6PD CNOT6 SELL CHRM1 MAP3K4 SPI1 CEBPA PDCL3 BIRC3 VIP FCAR RPS5 RPA1 CD19 DCN IGFALS RPA3 CHN1 PGR SMARCE1 PAK3 VAV2 AREG PRTN3 ZP4 ITPR1 HAX1 FLT3LG A2M PPP1R3A SUMO1 DVL1 NPPA MAD2L1 PC RHOB F8 TTC12 MAPK8IP3 MAPK7 PANK2 COPA PLAT MAPK3 SELPLG GNB1L SP3 TGFA CYSLTR1 CYP1A1 RALA MTG1 WDTC1 SLC7A3 MBNL1 MYC TINAGL1 F2 F10 BDNF NEK3 SLC9A3 DECR1 IL36B KIF13B CRP PTPRC CAV1 HSPB2 DUSP1 CTSL ADRB2 CEBPB GSK3B NAB2 MS4A1 ARHGEF5 IKBKB MAP4K1 TP73 TBP TNF DOK1 GAK TAB2 CYLD ETS1 NFKB1 ADM HSPB1 ZBTB16 IL16 GNPDA1 HSPE1 TNFSF13B ATF2 HDAC4 CD4 ATP6AP2 ARHGEF1 GRP FABP5 NOTCH4 KLF2 SYK AGTR2 GPR183 FGD1 NISCH PCSK7 PLK1 PPARA SERPINI1 IRF1 GRM5 AOAH MGAT2 AKAP3 RAB3GAP1 MYD88 IRF6 ARHGEF2 CCL2 MEF2A AGTR1 EDN1 GJB4 GNG5 FLNA GALNT6 IGF1 FBXL12 PTGDS LBR SMAD3 IRS1 CSF3 IER2 CIT ADAM20 ZC3H12D MET PRB1 IFNA1 CHEK1 IL17A MTO1 TFE3 ARFGEF1 JUN CBLB PYGB VANGL2 MYOD1 DPP10 YY1 NEUROD1 E2F3 CP APEX1 OSM DNALI1 NTF4 FUT6 IL4 HERC5 MSR1 SH3RF1 PCNA RPS24 PDE6C PAK6 SREBF1 IL18 VWF TNFRSF11A HSPD1 DHX37 TGFB1 TNKS2 SOD1 KAT5 CCL5 ATF6B GNA14 LGALS8 TES CCL19 SST STAT5A POLR1B PRKCQ LRPAP1 EPHB2 KLF6 PKD1 IL6ST CTNNB1 APP TAC1 SPATA7 AGRN TF FOXP2 ESR2 PTEN RAVER2 MORC3 RENBP FASLG CDC25A RPS6KB1 ARX ICOS CD96 TLR9 PRKG1 SSTR2 CDC42 CFL1 IL1A CDKN1B HGF MAPK1 IL2RB FOXM1 IGF2 KPNA2 CD27 STAT3 KITLG RHOA

Column: 13104_2015_1136_MOESM3_ESM.xls-CommReg_up_in_WT-Entities-Alias
Genes (625): PTAFR CDS1 HGF GRP VAV1 UCP1 LRRC3 MAPK13 FBXL14 PLAUR TLR2 BMP7 E2F3 AKAP3 CDC20 ADIPOQ C17orf75 DNASE1 CNTF CASP3 IL6ST TFF2 TNFRSF13C NAB2 HAX1 CCR5 BCL2 ARG1 ACE HDAC3 FABP5 CSF3 DUSP6 PPP3CA GPR171 TNKS2 CHEK1 THBS1 IL1A MAP3K4 ATF1 TLR9 RUNX1 CABP1 AFDN FBXL12 NFATC2 PHKA2 ZBTB16 NOX4 CDC42 SGK1 DHX37 ZNF214 CP CD80 CDKN1C JUN ZXDB RC3H1 ZSCAN16 MAP2K4 CEBPA ADAR ARHGEF7 CCT8 GNAQ DCN SST HHAT COPS5 MAPK11 NEUROD1 PRKCZ RALA VIP CDC25A EGF SDC4 TAB2 FUT6 MAP3K2 RXRA BCL2L1 GAPDH INS-IGF2 KPNA2 OSBPL10 IL2 TP73 DRD2 SPAG1 ATP6AP2 ETS1 SHH MAP3K5 FABP4 FIS1 PC SEH1L MT-CO2 LGALS3 NPHS1 CYCS AMN NOTCH2 LYPD1 LAMA3 TSEN15 BMP4 RGS19 MORC3 EFNB1 CSF1 TRPV2 SAC3D1 CD28 AGRN KLHL2 EP300 KDR CA3 TNFRSF13B SERPINB3 MAP3K3 ITGAM ATF2 PLCG1 CCN1 RETNLB RYR1 CNTN2 IL6R ESR2 JAG2 VDR EGFR TRERF1 MSX2 H2AX MEA1 CD40LG FGF1 CDX2 HBEGF HMOX1 SLC30A3 NCS1 MARCO FGD1 SMC2 NRK IKBKB SERPINB10 ITIH4 SMAD2 FASLG TNFRSF1A PRKCH TLR3 GNA15 ARHGAP35 MOB1B ARHGEF25 GNB5 CCL2 CDK9 MYH6 GMFG HSPE1 AGTR2 TGFA CCR4 MAP2K3 NEK3 FOXP2 SRC DNAJC2 PRKCQ GRM5 SMARCA4 SMAD3 IFIH1 CYB5B CD8A FPR2 ZC3HC1 OSR1 PDGFRB TF CXCR4 IFNB1 G6PD PCNT ZNHIT2 HMGB1 TTR CBLB KRAS CD86 ALB NCOR1 RTN4 KAT2B LYN BTN1A1 TES SELL RNF217 PI3 STK11 RUNX2 XDH CABIN1 S1PR2 HIPK2 GKN1 DDO CDK6 KLF4 MAP3K14 IGFBP3 MAP3K13 CNP CFL1 STMN1 RPE65 IFNAR2 PDCL3 HSPB1 PPARD PDE6C EIF2AK3 MTOR TRAF3IP2 MAP3K20 HSP90AA1 FOXO1 MAPK7 F2 CLGN MAPK8 CSGALNACT1 HSPD1 PRDM10 MET SUCLG1 DUSP3 NCK1 NFKBIA GNB1L S1PR3 MEF2A IRAK4 TEK BMP2 DUSP1 MSX1 SHANK3 SLC9A3 MMP9 MDM2 ORC2 SCARA3 MAP2K7 NTRK3 FGFR2 HBM MCF2 RHOB PGGT1B SERPINI1 ZNF148 FABP3 RSU1 PPARA DAXX PPARG MMP14 HIPK1 MEN1 FUS MSMO1 MGAT2 POLR1B IL10 RPN2 UGGT2 COX8A HSPA4L CDKN2A RELB GNRH1 BCR TTC14 SLC9A1 ITGB1 MBNL1 SGPL1 HDAC4 P2RX7 CD4 IGF1R ANKRD13A ACE2 AMBN OCA2 HP LY9 SREBF1 PRL KLF6 CD27 FAP PF4 ERF DAP SPINK2 IL17A POLR1E WNT4 ADI1 NTF4 DVL1 TRAF6 NEDD9 PRKCA GSS TOPBP1 PHC1 KLF2 TAC1 NACA ZP4 LSM3 ENTPD4 F11 PDCD4 SLC44A4 HERC5 RBP3 EDN1 FOSB NRG1 SMPD3 FUT1 HIF1A EPHA4 IL4 MAFB DTX1 VEGFA FN1 DYNC2H1 PAK5 TRAP MSC FOSL1 SLC25A19 PRKCE IFNA1 CBR1 TMEM245 TPSAB1 TFPI SLC6A3 GEMIN2 TSPAN17 PSAP ATG12 FCGR1A PAH CSNK1D MPO GALNT6 TNFRSF11A AKTIP THPO IFNG MICALL2 MAP2K5 MITF DAB2 ZC3HAV1 DPP10 KIT HSPB2 DOK1 RAC1 MSR1 NFKBID FGF2 RAF1 STXBP2 MSTN MAPK8IP3 DUSP16 ARHGEF1 ARFGEF1 IL16 TRA CNIH1 IL2RB IRAK1 TTC12 MAP2K2 NET1 AIMP1 CDK2 MAP3K9 CAMP SESN3 PGF DMPK CAMKK2 CREB1 NARS1 IL15 ELANE HNF4A IL4R TNFRSF4 ABCB1 EGR1 HNF1A BICD1 IER2 ITGA2B CKLF KBTBD3 TRAPPC1 TRADD GADD45A IRS1 AGT ARRB2 CCL19 ICOS IRF1 LY96 TMBIM4 PAK1 CTSG RB1 CAMK1 SFTPD ARNT RPS6KB1 CTNNB1 LCK H2BC14 CCL4 MAP3K11 SLITRK1 GAL3ST2 PNOC CAMK4 SAMD9 PKD2 KCNB2 CCKBR GPI PTK2 CXCL12 NGFR TBP GNA11 MS4A10 FH KIF13B MPL TLR4 DCUN1D2 APEH ST6GALNAC3 PLAT CCR7 REL SOCS2 AKT2 CTSC AHNAK2 SNRNP27 PDK1 MAPK10 FLNA ARRB1 SUZ12 MTHFD2 SMAD4 SHC1 RELA SLK MRS2 CLEC1A KMT2A NCOR2 MAP2K6 MYADM PSMF1 CCND1 NOTCH1 RHOH TNFSF10 FGFR1 RPA1 NGF MAGED1 NR4A2 RPA3 F8 FHL2 MDC1 NEK2 MIER1 PTEN ACTB EDN2 POLD3 A2M PRKD1 CD44 SMARCE1 CASP2 IFT81 VWF CSF2 ULK2 ITGAX DUSP5 CRK BANF1 INS TUBB FOSL2 CD22 CD96 SLC7A3 NR0B1 JAK3 AR ZC3H12D TOP2B RHOA PRKN COPA MSN MAPK9 FCAR PPIA LGALS8 LRPAP1 MAP4K1 CIT PRTN3 IGF1 ACAP1 SELE CD83 PAK2 MAPK8IP2 DUSP4 DIRAS3 MAPK8IP1 MPP2 BCKDHA SPP1 IL18 CFHR5 TNF RAD18 CDK1 IL21 YWHAH MTO1 TNFRSF18 SH3RF1 IL7 GNAO1 MCM3AP TNFSF13B DYSF EPHB2 MAP3K1 ERN1 H4C16 UTY OPRD1 MAPK3 FOXG1 IL1B ZNF706 MAP2K1 SPHK1 LTO1 POMT1 DNAJC7 PDX1 BRCA1 VPS53 CCKAR EGR2 ANKRD28 PAK3 MAGI3 PIN1 MYC STAT3 VCAM1 CBL PPP1R3A MYH1 PLK1 HIPK3 CLC SUMO1 IL24 HAAO CCL5 SMARCB1 PCDH8 N4BP3 TRIM27 CYLD IL3

Column: 13104_2015_1136_MOESM3_ESM.xls-Direct_Reg_up_in_dwarf-entites-Name
Genes (454): CNKSR2 PPIL2 TGFBR2 SPIN2A BAG5 PRSS12 NPM2 XKR8 TPM4 FXYD6 PDE2A USP38 TLK2 LACTB TRIM34 USH1G HHIP ACAD9 EGFR RPL3L NOTCH4 WDR74 FMO1 SLC6A20 NCSTN MEF2B ARRB1 TNFRSF10A ZMPSTE24 ADGRB3 FBN1 AATF HAGH GRAP CXCL2 CORO1C FBXW4 ADAMTS10 B4GALT1 ZNF385A HSPA13 SUN1 TXNDC17 MTAP GBP2 CMKLR1 GABBR1 ICAM2 DUSP2 ASMTL ASB13 PLEC MLXIPL CDH26 PGA4 CEBPB GK RNF19A NRDC USP47 MAGOH H3C1 CTSW ATG5 TUBG1 SPEN ADAP1 CLIP3 NAA80 PRKRA MICA MRPS12 ATP11C CTSE ACACA VTA1 PRPF18 SMARCA1 WDR6 GRK5 CSNK1A1 NOL9 CES1 CRYGS LZTR1 ZNF593 ZCCHC7 SMARCD3 H3C12 UBE2N P4HTM PHACTR3 BRMS1 TROAP TRIM17 ZNF490 SAFB TRIP11 ZFAND1 KYAT1 TPP2 PON2 BTK TBC1D10A FLRT3 ASZ1 STAG1 IGFBP4 FKBP10 SLC45A1 VAMP3 HSD17B2 GMFB CA13 LRP1 DERL2 R3HDM2 EPB41L5 SOST CLDN19 PTPN1 C9 SLCO1B3 OS9 SURF1 DTYMK SEC13 BRWD1 TAOK1 H3C10 SNX5 SNTA1 C1QTNF12 TRIM3 IGSF8 POR GBA3 SLC44A1 FUT1 BET1 NUDT8 HEXA YPEL2 TRG ARL4D PCID2 BCO1 LRG1 ADSS1 CTNNB1 EBF3 SLCO2A1 DOK1 FHOD1 MADCAM1 ZC3H7A GUCA2A CACNA1A RHBDL2 PODXL PPARGC1A LTBP1 SLC29A1 GIT1 PHOSPHO1 PTAFR USP44 SPPL2B ZBTB2 USP37 SNRNP40 SLC23A1 CXCR3 PKIB EYA3 BTN3A3 BBS2 PRDM1 H3C2 NUMBL FSTL5 CDH17 JMJD6 SEMA3D HSD3B1 CR2 CDH9 RANGAP1 FUT4 KIF17 MDGA2 HHAT PHB1 GDF3 SLC34A1 FUBP1 GPRC5B SP110 PDZD11 TOP3B MCOLN1 SP2 ATP6V1H GPR39 TCF7L1 ABLIM3 STX16 ABCC4 NET1 H3C7 KLHL21 UNC13A ZRSR2 CHRNE GABRD TFDP1 ADAP2 ADAM19 IL22 NEB B4GALT6 ST3GAL3 SAA1 AHCY TRAF7 BPTF VIM GALNT13 CGA GALNT3 ARID1B S100A1 EBF2 NAGLU LSM1 NUBPL TLE3 PRKAG2 CABP5 CCND3 SATB1 PTK6 FOXN3 PIGF ZDHHC7 MELK MAP1B TEAD3 MOV10L1 MAP2K4 PTGR1 DNAJC4 ZCCHC10 MNT PRPSAP1 TTLL5 NECTIN1 TIAL1 CDCA5 GOPC H3C6 STAC PHEX MAP2K3 NOP14 DDX21 IGF1R USP12 TAF5 H3C11 PLXNB1 CNN2 UPF3B CELF1 ENTPD3 ABCG5 ARFGAP1 CCNE2 MPDZ KCNQ1 OSR1 DMXL1 EPHB4 TUBGCP5 DLEC1 KIFC3 MOGS RPS6KA6 PAPOLG CCL5 FEN1 PSMA2 EPHA1 JOSD2 ANG TREH POC1B EFHD2 FKBP1A BIRC6 RUVBL1 RAB1A MAGEF1 ZNF281 MATR3 ELOF1 PRL PRNP PPP3CB SNRPA ZNF263 FBXW8 MZF1 LEF1 RBCK1 ADAMTS2 TM9SF3 RAD17 MYB TRDN GDF6 UBAP1 ABLIM1 FHAD1 IFI35 FAIM SYNE2 CNTN6 NUP205 RLBP1 FABP6 ABCC9 PRKCG STAP1 RCC1 NAGK PPP2R5B KIF5C ZNF335 NFX1 ATF2 B3GALT2 EPB41L2 PDLIM5 ZFYVE21 AKAP12 MED26 CD2BP2 LATS1 APC ERCC1 AMPD3 HEMK1 RUSC2 NPPC ZMYM2 HLA-DQA1 SFTPD DESI2 CNIH3 BTG2 UBL5 PTPRJ MRPL39 FERMT2 CD1D LAT PCK2 WDR41 GUCY2F PHYHIP NOVA1 USF1 ATF4 AADAC RBM7 ZSCAN2 RPS6 MYH11 F2RL3 UBTF PAK2 ERV3-1 OPRL1 TMOD3 BUB1B PDCD6IP SLC2A10 IHH CYTH2 INPP5D TRPC6 KRT6A HSF2BP H3C3 C10orf67 KMT2C ZNF135 PEMT MRAP GATB SNX1 ARMCX1 NXPH3 H3C8 DENND10 SPINT1 DHX35 ITIH2 MYOG GPR174 MSH3 PPFIBP2 EBF1 ETHE1 GYS1 GPR173 DPM2 HSPA9 SRSF4 IRF9 LGMN EEFSEC RFX1 PAWR TRA2B CDKN2D LOXL4 SNAI1 DYNLT1 HOMER1 IL10 ZBTB33 BRCA1 ATF7 AKR1C2 SLC11A1 ZNF205 CLK3 CNN3 CD247 PPP2R3B CRTAP MLLT3 PUS7 DEFB1 ERCC2 TRPM7 BMPR2 TUBGCP2 PLEKHA2 CTH PSMD5 PRSS22

Column: 13104_2015_1136_MOESM3_ESM.xls-Direct_Reg_up_in_dwarf-entites-Alias
Genes (303): ABCC4 EPB41L5 L3MBTL3 OPRL1 TREH ELF1 ATF2 NFX1 SFTPD FKBP1A TRIM3 TMOD3 PRPSAP1 MDGA2 TXNDC17 KIF17 UPF3B CRYGS CTNNB1 TAOK1 UBTF DNAJC4 RAX POR GMFB HOMER1 DEFB1 BRWD1 FHOD1 AMIGO2 ABLIM1 IGSF8 MELK P4HTM MADCAM1 FOXN3 DLEC1 PHYHIP KIF5C ARMCX1 ST3GAL3 KMT2C SPPL2B LACTB ICAM2 HEMK1 CACNA1A BMPR2 CDH26 MYB ZNF335 HEXA UBAP1 ZBTB2 BIRC6 PPP3CB MPDZ ELAVL2 DDX21 NOVA1 GPRC5B BUB1B PAK2 CDH17 CXCR3 SLC44A1 PHEX MRAP ZNF593 GRK5 PPFIBP2 BPTF GPR173 MRPL39 LRRC4C DESI2 ADAMTS2 FN3KRP KRT6A FOXQ1 USH1G FABP6 GUCY2F PNMT H3C10 PDE2A PTPN1 MOK EBF2 IL10 JMJD6 TRAF7 TROAP CTSW RHBDL2 PPP2R3B GK IL21 EPHA1 ZNF281 DTYMK MED26 NRDC ARFGAP1 ZNF205 SYNE2 NAA80 TCF3 SLC6A20 CNP TAF5 VAMP3 PTPRJ CELF1 BTF3 LCP2 MAP2K4 FUT4 AKAP12 F10 CR2 C7 GPR174 ZSCAN2 MYOG XKR8 MAP2K3 WDR41 B4GALT6 IGFBP4 PTAFR MICA BRCA1 ZMYM2 RLBP1 RAD17 SLC45A1 CA13 H3C1 ZDHHC7 EEFSEC ACVRL1 PPARGC1A YPEL2 AATF PRKCG PDZD11 RPS6KA6 ERCC1 CXCL2 UBE2N ETHE1 ZBTB33 TEAD3 SIK1 CORO1C DERL2 VTA1 IGF1R TRA2B MAP1B EPHB4 PPIL2 CD200 PCK2 TM9SF3 TRIM17 TRPC6 TRIP11 ZNF135 MLLT3 ZCCHC7 H3C7 SNRPA TUBG1 H3C11 FKBP10 ARRB1 DHX35 FUT1 UNC5A PRDM1 CD1D FEN1 SLC34A1 ZDHHC16 NOP14 R3HDM2 ARL6 MCOLN1 ASIP IFI35 LOXL4 JOSD2 ERCC2 RANGAP1 STAP1 CHRNE TGFBR2 PAK1 FAIM TRPM7 B3GALT2 PHACTR3 PLEKHA2 NET1 RNASE4 SP110 TIAL1 ZC3H7A LEF1 PSMD5 OS9 STAG1 HHAT CNKSR2 STAC OSR1 ZNF263 ABLIM3 STX16 H3C2 LARGE2 CHD4 LGMN PRSS22 LATS1 DOK1 USF1 GYS1 NUP205 TRDN H3C8 PHB1 RCC1 AHCY CYTH2 SNAI1 EBF3 EGFR ADAP1 CDKN2D SLCO2A1 DYNLT1 SUN1 SOST INPP5D H3C12 ITIH2 TSHR HAGH CLIP3 ATP11C ATF7 LSM1 MYH11 EBF1 FBN1 SPEN POC1B ADAM19 RPS12 PRPF18 PRL SEMA3D PRNP KCNQ1 PODXL NUMBL SEC13 BCO1 GDF6 ADIPOQ MOGS ASMTL SLC23A1 IHH SPIN2A LRG1 BBS2 RUVBL1 SLC29A1 NECTIN1 BET1 CNTN6 USP12 TBC1D10A BAG5 CCL5 NAGK SRSF4 CD2BP2 PTK6 TTLL5 PRKAG2 CD247 PKIB CMKLR1 CCNE2 TRG ADAP2 TUBGCP5 GATB

Column: 13104_2015_1136_MOESM3_ESM.xls-CommReg_up_in_dwarf-entites-Name
Genes (1375): MAD2L1 TGFBR1 MAPK9 HGF IL17A HFM1 PITX1 MAP3K7 TRAF2 UBTF BCKDHA CREB1 CLEC7A TP53 MALT1 TCOF1 TBP PTGER2 NPPC CD19 TRPM7 MAPK8IP1 TBX21 ASF1A MAP1B SMAD1 TLR4 POU2F1 NUP205 R3HDM2 ADAP2 TXK MAP3K1 IFRD1 TFE3 FCAR HSP90AA1 SPIN2A GADD45A MAP2K7 CHEK2 AGRN SAA1 TUBG1 GNA12 IL5 NR1I2 CR2 ENTPD2 NOTCH4 AATF ELF3 NPM2 TLR1 ANXA5 RHOB DRD1 TLR5 VDR IL1A TNF PRKD1 PLD1 AGT PTGDS ZNF205 TNFSF4 TRIM34 HEMK1 VHLL L1CAM ADAM17 S100A1 IGFBP2 GNPDA1 IKZF1 GCK C1QTNF12 PIK3CG HOXA9 CFTR CCL11 AGER FMO1 CYP19A1 IRF8 SUMO3 NKX2-1 TRERF1 USH1G KCNQ1 FKBP1A KLF5 TGFB2 CYTH2 GNAI1 RAD17 BCL3 WNT5A CREB3 FSTL5 ZNF335 NCK1 CD72 ADSS1 TRIM28 NFE2L2 ADGRB3 DKK1 SST CD40 IL11 PPARD FOSL2 TBXA2R RNASE2 NOTCH3 KIFC3 HDAC9 GNAQ WNT7A MR1 APEX1 GCG NFATC1 PODXL EBF1 LYN STAT1 USF2 XKR8 GDF6 MAF GDF3 BCAR1 NFKB1 MYF5 MYD88 NPM1 OSR1 CAV1 GHRL PRDM1 ASPSCR1 TRIM3 BTN3A3 GIP HBB OS9 IL7 VIPR2 DUSP4 SLC34A1 OXT SLC11A1 LTBP1 BCL2L11 CNP CCN2 SRF GABBR1 IGF1R TLE3 AMPH SHH HMGB1 SP3 DNMT3B TPSAB1 PKD1 MAPKAPK2 CCL3 CCNE1 LDLR LSM1 SPPL2B CYP3A4 MAP3K2 DES CRH SH2D3A HMGA2 FBN1 PCK2 EIF2S1 CDK6 GBA3 LPL PPARA BRCA1 CDH26 CD70 WAS IL21 ILK SMAD2 STAT3 GSR QKI RB1 KLK3 NRG1 ADCYAP1 GALNT13 IL18BP ZBTB2 BRWD1 FGF23 PTK2 FUBP1 MSH3 HSPA14 ACE IKBKE NUBPL TMOD3 MEF2D TGFB1 SIAH1 BFAR MAPK7 TRIM17 BCO1 BBS2 FBXW8 F2RL1 IGFBP1 CMA1 ATM GSK3B LTBR GDNF P2RX1 IGF1 EPB41L2 WDR74 TUBGCP5 BARD1 SPRY2 TRAF3 CTNNB1 HNF4A SLC25A5 DDC IRF3 TLR7 NET1 MOGS POLR2F ERCC1 SOD1 PRKCB CD7 MEF2B JOSD2 GATA2 ESRRA MAP2K3 PHACTR3 KLRB1 IL24 MAP2K6 FEN1 IFNB1 IHH POU4F2 SAFB CSK SP110 TXNDC17 CCKBR ATG5 NR5A1 FER CEBPD PHEX ENPP3 CD22 NPTX2 JUND HK1 GALNT7 SSTR2 KITLG TSC2 LACTB RANBP3 TRPC6 CABP5 MMP9 SULT2A1 SNRPA ANGPT1 C9 IRS2 PPM1A YBX1 CDKN1B MAGEH1 ATR KPNA2 CCN1 GHRH SUMO1 STAG1 ASZ1 LOXL4 ZFPM1 MAP2K1 CD68 MAPK13 BDNF DNASE1 CSNK1E TM9SF3 DCD TLR2 CDCA5 ATF3 SHOC2 TRA SFTPA1 TNFSF11 UBE2N GP6 PRKCZ GBP2 MEN1 FRZB IRF5 IL22 XPO1 FBXW4 CCL21 KIR2DS2 KNG1 AMPD3 JDP2 CASP8 TAF5 TGFBR2 WNT10B CD27 HSPE1 MADCAM1 GNAO1 CTNNBIP1 GYS1 TIAM1 PLK1 PAX3 CDC42 MAP3K5 NTRK1 RAB1A PSMA2 CD163 PPM1B MAGEF1 DDX21 CCND3 CCL5 ZNF593 GUCY2F PRKRA COP1 TAOK2 HPSE LRG1 TUBA1A SPN GATA6 NECTIN1 STAT2 CCR5 SSR1 STAT6 OAS1 GAPDH DOK1 FCGR3A DCC MLXIPL PON2 HBEGF CAMK4 TNFRSF1A JAK2 FXYD6 FAS H3C11 EFHD2 EIF2AK2 IL3 HERPUD1 MYOG ATP8A2 TP73 FAM3A PTPN2 FKBP10 USF1 CCR2 ZRSR2 DESI2 CCL22 DEXI SNAP25 MSTN KMT2A TEAD3 NEB FLII LITAF EPO KIF17 ARF1 PTPRC GRK2 SPI1 ERV3-1 RPS6KA6 PAEP POU1F1 FHAD1 TSC22D3 SATB1 CHRM1 ATF1 INPP5D LRP1 BAG5 SEMA3D TRAF4 RUNX1 APC PRKCD PXN PRKCE IL13 LRP5 PDCD6IP PIK3R1 SRPK1 SFRP1 PRTN3 PRNP BGLAP PHB2 PDGFB ATF7 SCN2A BMP2 ITGA2B IL12B PTH MAPKAP1 EP300 CDIPT NPPA RLBP1 SELE IL17F DDIT3 H4C4 FGF2 SURF1 TTR FUT1 NRDC POMC CDH1 SLC29A1 SLC19A2 NR3C2 SREBF2 CTSW VAMP3 SLC23A1 RAN GATA1 ATP6V1H TNFSF10 SUN1 SELPLG LGALS3 VAV1 ADAMTS10 VIP FXYD1 ZAP70 AREG PLXNB1 COL2A1 CD247 HPR VTA1 CDK7 EGR1 NXPH3 OPRM1 AURKB SNX16 IL6R AKR1C2 POR TCF7L1 H3C1 ELF1 RBM7 SOD2 RPS6KA3 LMNA PLG PKLR ITGB2 PDIA3 NHERF1 FHOD1 PTPN6 IRF1 RBPJ IL15RA TGFB3 GPR174 CNIH3 GRAP2 SRC ETS2 DUSP1 PLAG1 PRKG1 MAP4K1 PPP1R3A IL12A TAP1 CXCL9 ZEB1 PUM3 RASSF1 FCGR2B NOTCH1 CD2BP2 E2F3 GRK4 THRA PRSS22 IRF6 ARID1B IL6ST TEC MYOD1 PTGS2 GOPC GH1 FN1 CD4 PDGFRB FGF1 FGFR1 PTPN11 CDK4 NR4A3 CCK CDH9 PDLIM5 IAPP BARX2 HHAT ADORA3 MYB IGSF8 AMBP MATR3 DNMT1 MTX1 KIF5C ICAM1 A2M PRRT2 CP WDR41 TLR9 GAB1 CAT PLP1 GMFB NTF3 ZNF281 FCGR1A MNT ZFYVE21 PNOC PDZD11 FSHR FLRT3 MYC GNB5 FOS AGTR2 NKX2-5 P4HTM BTG2 RPS6KA5 PAPOLG HIF1A MAP3K10 ZNF143 TFEB SELL SNW1 WNT3A RUVBL1 FASLG RHOA B4GALT1 TLE1 CBL PDX1 ZMPSTE24 TK1 ARHGEF7 GABRD EPHB2 GCFC2 USP12 IL15 CTSE DERL2 MME WNT4 ZNF135 CORO1C NMI TPP2 IL1R1 CD28 IFNA1 SNRNP40 CXCR3 PPP3CB EPHX1 CREBBP ENTPD3 NOP14 WNT9A CHUK HSPA8 CASP9 LHX3 MMP14 ITIH2 MIP MAP3K12 NUMBL RFX1 LCK EYA3 SUMO2 IGF2 IL17RA CTSD CES1 PRKCQ CDK2 RELA UCP1 KAT2B CXCR4 MAPK1 TERF2IP B2M EPHA3 ESR2 CRP CTSG DNAJC4 SMO H3C7 B4GALT6 DHX35 EBF2 SNX5 KLF1 SP1 MEF2C CXCL8 KDR ZFAND1 PCLAF NLK LPA TTN ZCCHC10 RETN CD86 YPEL2 PHIP EPHA4 MOV10L1 NR5A2 TEAD1 MAP3K4 CYP2E1 LEF1 APOA1 LUM TBCE EBF3 KAT2A RNASE3 SLC2A10 LATS1 PCNA CAST RUVBL2 GLI1 ARL4D OPRK1 PLD2 NOVA1 TICAM1 PLEKHA2 DEGS1 MZF1 FOXN3 TNFRSF1B FLT3LG F3 RUSC2 NOS1 IL9 FERMT2 KMT2C CD2 ADAP1 STAC CASP3 GTF2I NRG3 CTBS CTH CCNA2 PTGR1 GNRH1 ZC3H7A TRAF7 BCL6 PLCG1 FZD6 ERBB2 EPHB4 NPR1 FCER2 RUNX2 PIAS2 PTEN MYF6 CDX2 CYCS HMOX1 BTRC FUT4 ADAM10 SRSF4 TLX2 CEBPB RENBP CCL19 PPARGC1A TNFSF12 TRA2B ADORA1 CDK5 FABP6 TRH TG KLRK1 EEFSEC TROAP TAOK1 SOST THRB SGK3 ARFGAP1 JMJD6 SYK TREH CRTAP HSPB2 NR1I3 HSPD1 INHBA H3C14 GSK3A GRP F2 MRAP SLC5A5 ALB RPS6 MRPL39 PPP2R5B SRPRA MAPK14 CNR1 MAPK8 NFYA MTG1 PITX2 MLLT3 SMARCA1 GRIP1 AXIN1 HRAS ERCC3 TRHR RPE65 SERPINE1 HSD3B1 CBLB TIAL1 PRPF18 USP44 CBS COL1A1 RPL3L RUNX3 AADAC CASP7 ZSCAN2 INS MAPK3 FCGR2A DPM2 ZNF385A TNFRSF10B SNAI1 PTPN1 TCF3 CDH15 LBR NOL9 TGFA HAGH STAP1 FOXM1 YY1 EGF HES1 IL6 GALNT3 SNCA ANG HEXA MAX PEMT POU4F1 ZMYM2 LZTR1 PSEN1 IL2RA RANGAP1 HLCS IRF2 CTLA4 ARHGEF1 NFKBID H3C10 HUS1 TFDP1 ACVR2A NPY PSMF1 NR4A1 SLPI SOX9 OSM CDH17 CDH2 DEFB1 ARRB2 REL PLEKHO1 ADAMTS2 ARF6 SPINT1 HBP1 RAD1 HNRNPK MCOLN1 NPPB BGN CEACAM1 INPPL1 SPP1 CD34 DRD2 TLR3 ITGA4 MEF2A MYBL2 SYNE2 HOMER1 NR2F1 ATF4 SGSM3 NGFR NUDT8 PML GAL GPR39 PRDX2 ASB13 NTS PRL TBX1 MTAP CCND1 TRAF6 CD80 ABCC9 TNFRSF8 PTPRJ JUNB E2F2 CCNE2 HNF1A STAT5A CD1A SMAD4 BPTF P2RX7 KLHL21 HDAC1 DMXL1 SLCO2A1 KAT5 FYN ADORA2A PTK2B SMPD1 SLC44A1 BHLHE40 S100B FDX1 PRKCA NCAM1 APP MDM2 UPF3B ASMTL XBP1 TNFRSF13C MET MPL ITGAM CDK9 MAP2K4 ICAM2 CDKN1A CLK3 ITK SPEN MMP7 FLT1 GCLC ZDHHC7 CDC25C BMP4 TNC CSNK1A1 MELK CCL4 NFIC LIF MC5R EDN1 PAX6 RFX5 DST PF4 CXCL11 MAGOH GPRC5B PAWR GPR173 C10orf67 F2RL3 GJA1 CALCA HLA-A MMP3 PRLR ELF4 VCAM1 GATB ESR1 NOS2 PIGF IGFBP3 ANXA1 BAX CLIP3 CD40LG KIT NFKBIA PAX5 PRSS12 DLEC1 H3C12 SCFD1 C1QA AMH ABLIM1 LTA ADORA2B TTLL5 TBC1D10A CRYGS IL10 NR0B2 DCN SNTA1 PHOSPHO1 ADRB2 CLDN19 CELF1 WDR6 UBL5 MAD1L1 NCOA1 AKT1 CHEK1 TEK CSPG4 ARRB1 GCA PPIL2 MAZ TNFRSF10D NFX1 BCAR3 MED26 TRDN HSPA9 TNFSF13B DPP4 MPDZ DLK1 STX16 BAG1 MAP3K11 RPS6KA2 ABCC4 SAA2 KYAT1 FLNA PARP1 ADRB1 POLR2C RPS6KA1 SMAD3 VSNL1 TLE5 IL1B DYNLT1 NFATC3 PTPN22 MUC1 UNC13A CXCR2 PUS7 SHC1 CARM1 PDE2A MAGED1 ABCG5 AURKA TFPI2 ETHE1 SP2 TOP3B DECR1 CNTN6 RCC1 H2AX AKAP12 PCID2 CD58 IL16 USP38 SFTPD CSF3 CUX1 DAPK3 RAF1 BET1 CD8A BMPR1A PPFIBP2 EPB41L5 AGTR1 CACNA1A MIF SERPINB3 BCR APBB1 ERBB3 RELB KLF6 SIRT1 NRF1 PLA2G1B CISH EDAR APOE CNKSR2 BCL2 EEF1A2 CNN3 CDKN2A BMPR2 H3C8 MYH11 IL18 FURIN DUSP2 SOX2 PLA2G10 SREBF1 ATF5 MICA HLA-DQA1 LEP PLCG2 CD244 WNT1 SMARCA4 H3C2 SIRPA ZBTB33 LAT DTYMK ACACA SOX8 FOXA2 SH3KBP1 RAB5A ETS1 TIRAP MTOR RHBDL2 IRAK1 CNTF THBS1 LGMN SALL1 DVL1 ELANE CD44 UBAP1 ERCC2 PHB1 ITGB1 DMPK GIT1 TRG E2F1 CD1D RPS6KB1 PRPSAP1 LTF CSF2 CEBPA MRPS12 NF1 IL4 TAC1 IL2 H3C3 PIAS4 ACAD9 NGF CCN4 SGK1 CGA CAMK2G VTN ZCCHC7 WT1 RNF19A CSPG5 PRKCI B3GALT2 HIPK2 NAA80 SOS1 NAGLU ADAM19 PAK2 F2RL2 PHYHIP PLEC NR1H4 TRIP11 TACR1 CMKLR1 ABLIM3 ADM SLC45A1 TNFRSF10A GATA3 CHRNE ACTN1 CYP2A7 WNT7B ST3GAL3 NFATC4 SEC13 ZNF490 TAS2R13 SLC6A20 MAPK11 MSX2 TYK2 DNAI1 SERPINA1 REN ACHE IGFBP4 CD82 AHCY SNX1 CDKN2D ADAM12 ATF2 GHR CD5 F2R THPO CXCL12 MBL2 SMARCD3 HSPA1A NCSTN FAIM HHIP MAPK12 XDH HSPA13 EXTL3 LRRFIP1 AKT2 LEPR IRS1 NTN1 RBCK1 CSF1 SMC2 SLC25A37 WDTC1 EGFR GUCA2A CNN2 PLAGL2 AR TLK2 IKBKB PPP2R3B CA13 NF2 BCL2L1 HSD17B2 PRKAG2 TERT PDCD1 FGF7 BRMS1 ATP11C CXCL2 POC1B HTR2A AHR GRK5 FGF10 ELOF1 BTC SYNM HSF2BP CARTPT PTAFR SAG H3C6 PGA4 JUN MAP2K2 MAP3K3 LIPE KLF4 BIRC6 RARA SHB IRF9 KRT6A PSMD5 EPHA1 PCSK5 SLCO1B3 CSNK1D NAGK BTK PPARG PTGES2 PCSK1 CCL17 USP37 IFI35 CD14 PTK6 NR1H3 TUBGCP2 NOS3 RXRA TFAP2A IFNG PRKCG HTR2C DENND10 USP47 MYCN GJB2 FOXO1 PKIB ZNF263 GRAP PGR XRCC1 OPRL1 HSD11B1 MKNK1 CCL2 VEGFA PTHLH STAT5B ETV4 CACUL1 GFAP CDC25A CREM MDGA2 BUB1B ARMCX1 GPT IRF4 TPM4 NR3C1 CTSB IGFBP5 VIM AVP NOG LALBA LRPAP1 RALGDS CCL8 CIITA GK KIR2DL3 F10 ABCB1 JUP TCF4 TIMP1 MUC5AC
